Paper: PMC4836331
Gene lists read by software from the paper's tables and supplementary files (Rummagene). Names were converted to human gene symbols, whatever the organism studied; row order is not kept.

Column: zjv4412.nxml--ISG
Caption: cell lines. Twenty ISGs that are commonly induced by IFN-α/β were chosen for screening (**Table 2**)  List of 20 candidate ISGs for establishing stable lentivirus-delivered cell linesIFITM1IFITM2IFITM3IFIT1IFIT3ZNF313ISG15ISG20DDIT4BST-2MX1ViperinOASLIFI6IFI44LIFI44GBP1GBP2CD47OAS1
Genes (19): BST2, CD47, DDIT4, GBP1, GBP2, IFI44, IFI44L, IFI6, IFIT1, IFIT3, IFITM1, IFITM2, IFITM3, ISG15, ISG20, MX1, OAS1, OASL, RNF114
